Paper: PMC5752540
Source: Rummagene, which extracts columns of genes from supplementary tables. Genes are given as human symbols even where the study used another organism, and not in the table's order.

Column: oncotarget-08-109536.nxml--Gene_symbol
Caption: LTQ-Orbitrap XL, and database searched against the human section of the UniProt database (version 20**1**)  List of proteins with significantly different abundance in the uterine aspirate of the endometrial cancer compared to the aspirate of healthy controls, as identified by MALDI-TOF/TOF or LTQ-Orbitrap XL mass spectrometry, and classified by their corresponding molecular function. Only the most relevant molecular and cellular functions are reportedABRACLFGBPGAM2ENO1ANXA3ANXA7PRDX2C11orf54GAPDHPSMB6GSSNME2ASRGL1PGK1CORO1AFAHSOD2CAPSPSME1PDIA3IDH1LDHBCNDP2ALB
Genes (24): ABRACL, ALB, ANXA3, ANXA7, ASRGL1, BKGD, CAPS, CNDP2, CORO1A, ENO1, FAH, FGB, GAPDH, GSS, IDH1, LDHB, NME2, PDIA3, PGAM2, PGK1, PRDX2, PSMB6, PSME1, SOD2
